Paper: PMC7564615
Gene lists read by software from the paper's tables and supplementary files (Rummagene). Names were converted to human gene symbols, whatever the organism studied; row order is not kept.

Column: cancers-12-02446.nxml--Molecules
Genes (9): CXCL10 CXCL9 HGF IL17A IL2 IL26 IL4 IL7 IL9
